Paper: PMC9506032
Gene lists read by software from the paper's tables and supplementary files (Rummagene). Names were converted to human gene symbols, whatever the organism studied; row order is not kept.

Column: ijms-23-10837.nxml--Gene
Caption: Italy and MMLV Reverse Transcriptase M1701 (Promega, Milan, Italy), as previously described [58]. In **Table 1**  Primer sequences are used for real-time reverse-transcription/polymerase chain reactionAQP1 aAQP2 aAQP3 bAQP4AQP5AQP6AQP7AQP8AQP9AQP10AQP11B2M
Genes (12): AQP1, AQP10, AQP11, AQP2, AQP3, AQP4, AQP5, AQP6, AQP7, AQP8, AQP9, B2M
